Paper: PMC2193482
Source: Rummagene, which extracts columns of genes from supplementary tables. Genes are given as human symbols even where the study used another organism, and not in the table's order.

Column: 010844.nxml--Unnamed_0
Caption: The phenotypic analysis of supernatant cells (**Table**)  CB CD34+ Cells Cocultured with S17 Cells Transduced with Different Notch LigandsCD34CD38CD10/CD19CD33CD14CD7CD56CD4/CD8CD3Cyt CD3
Genes (6): NCAM1 CD14 CD38 CD7 CD34 CD33
